Gene lists read by software from the paper's tables and supplementary files (Rummagene). Names were converted to human gene symbols, whatever the organism studied; row order is not kept.

Genes (6): CCN2, YAP1, NOTCH1, LATS1, CCN1, NOTCH2
Column: media-1.xlsx-qPCR_primers-Unnamed_1
Caption: (Rab35KO), tm1c (Rab35fl), and tm1d (Rab35delta) alleles. Primers used for genotyping are included in **supplemental data**

Paper: PMC10515836
